Paper: PMC5872619
Gene lists read by software from the paper's tables and supplementary files (Rummagene). Names were converted to human gene symbols, whatever the organism studied; row order is not kept.

Column: SCI2018-1393607.nxml--Gene
Genes (7): ALB, CYP1A2, GPC3, GAPDH, AFP, HGF, TAT
